Paper: PMC5442428 (part 3 of 3)
Gene lists read by software from the paper's tables and supplementary files (Rummagene). Names were converted to human gene symbols, whatever the organism studied; row order is not kept.

Column: onc2016427x13.xlsx-Stem_cell-like_signatures-Unnamed_11
Caption: Click here for additional data file
Genes (352): NUP50 DDX54 HNRNPM JMJD6 MCM4 MRPS28 INCENP LAPTM4A ZCCHC7 DPH3 TCEA1 BLM CRAT RAF1 NDUFS6 CCND1 SUZ12 EPRS1 SS18 PIGW DDX31 ILF3 AMH PTPA G3BP1 CCT4 ATF4 ATP5F1E MAT2B RCC1 DCAF11 XRN2 NPM1 TBC1D17 RPL35A CCT7 CLNS1A ZBTB37 SLC3A2 HDLBP TNPO3 ADHFE1 TOE1 RPL32 TNFAIP1 CNOT4 CLPP PRKAB1 RPS19 RAB25 UBE2I EWSR1 WEE1 DBR1 CSDE1 MYO1G RPS11 PFN1 NMD3 CCT3 LRSAM1 ST13 TRNT1 TIAL1 CBX3 POLH MRPS12 PRPF19 MRPL12 EIF3A ELP1 ANKRD10 PTBP1 PIDD1 SLC7A6 RPL3 EIF5A SEH1L MANF HMMR RRS1 AASDHPPT KCNK5 RLBP1 ADH5 POLR3B BABAM2 TAF12 RPL28 CBX5 GAR1 RPS27L MAF1 DDB1 ADSL SNRPA POGLUT2 ATP5IF1 NOP56 RPL14 DTL PPCS HMGA1 GTF3C4 SF3A1 SLC6A9 NVL ATP6V1F DNAJB4 GMPS RNF4 HNRNPA2B1 RANBP1 LDHA RPL18 RPS3 SP1 RPL7 PPP1R7 BCLAF1 CNIH4 PCBP1 PPAN AURKB NDOR1 S100A13 MCM6 NDUFS1 ABCB8 AKT1S1 MMP14 LUC7L EEF1B2 RNF41 IARS1 AAAS ABCE1 MUS81 CETN3 CSTF1 ELK4 SF3B3 RANBP2 IPO7 HELLS NOLC1 NFKBIL1 EIF3B MAN1B1 PAICS PMF1 RPS13 SLC9A8 IFRD1 SPHK2 LAMTOR2 ZNHIT1 BIRC2 KLF16 SRSF1 TRIM8 DLST ALAD CHCHD1 UTP4 GNAS RPS25 PRDX1 PSAT1 PRKDC PSME3 MRPL18 RPL23 UNG FCHSD2 STX12 RBKS MIS12 RPL37 HNRNPR CSNK2A1 B3GNT7 RPLP1 FNBP4 ERH DDX5 PLK4 MRPS30 RPS24 MRPL17 LSM2 GNPAT MUTYH NFE2L1 ATIC NT5C3A TRAPPC4 PPID TM9SF4 CANX CACYBP SLC33A1 TARBP2 HSPA14 PLIN3 GDF9 TOPORS HSPD1 IPMK BRD8 SLBP TRAPPC6B HSD17B12 TCP1 ATP5MC2 MMAA LNPEP IP6K1 NEK8 HNRNPA1 ATP5F1C TRMT2A TACC3 SGO2 DNAJC8 SAMD10 EEF2 MTHFD1L IMP4 RGS14 EIF2S2 MRPL57 JUNB NACA QTRT2 MSH4 SNRPE TIMM9 NUTF2 RTCA SARS2 KIF20A VPS16 RAD50 EEF1A1 LMLN TUBA3C THRAP3 CCNI SF3A2 COX5A RPL23A CFL1 SUMF1 NFYC PASK ZGPAT LRRC40 DHX9 EBNA1BP2 ARV1 AGPAT5 BRIX1 XPO5 KIFC1 DARS1 EXOSC1 AMD1 EIF4A2 TAF15 UBQLN4 ARFRP1 RPS14 HSPE1 STC2 ATAD3A PRPF38B ESPL1 SCAMP4 SOS1 FN1 ZDHHC16 KIN RAD1 SNX5 POP7 NDUFA13 ENO3 SNRPA1 SOD1 RACK1 RDH10 MRPL36 ADPGK NUCLEOLIN RPS27A NME1 RPLP2 SUPV3L1 MAP3K12 KBTBD3 AHI1 PLOD3 ZMYND12 ATAD2 ANAPC10 RAB34 MTHFD1 HNRNPH1 RCC1L RNMT RPS12 SLC25A10 PLA2G6 KCTD9 COX8A DYNC2I2 DERL2 SLC5A5 LMAN2 RRM2 FASTKD4 BIVM FUBP1 CCT8 SLC16A1 ANP32B DDX17 MRPL49 SESN2 ZFP36L2 ARMC8 PLEKHJ1 CDT1 CDK4 SMARCAD1 TRIP13 MRPL50 ZNHIT2 OSGEP PNN GMFB PNPLA2 COG4 PPP1R15B TRMT10A TOMM20 DBT ATF7 MCM5 AEN GTF2IRD2B

Column: onc2016427x13.xlsx-Stem_cell-like_signatures-Unnamed_13
Caption: Click here for additional data file
Genes (330): PLK1 TIMM8B SET DLGAP5 UBE2V2 MTHFD2 CHEK2 CISD1 NDUFB8 E2F3 NDUFS2 SPAG5 PRMT1 ENO1 CDKN3 KIF20A NONO EIF4A1 LSM2 PHB1 RRM2 COQ3 EIF6 ORC1 MAD2L1 KRAS FH MCM2 PSMB6 MRPL12 RAB34 CBX3 CCT5 TRIP6 CSRP2 IARS1 NDUFA11 RPS5 TMEFF1 OTX2 COX5B PRIM2 ABCB7 HSPA9 TOP2A SOX2 EIF3K BUB1B APEX1 EIF3A EIF2S3 BRIX1 ANP32E TEAD2 KIF23 CKAP2 PLK4 EMC8 RPS8 PROM1 SNRPA HNRNPK GLDC SNRPA1 RAD23B YY1 SDHC RRM1 RPS3 MRTO4 PRIM1 EEF2 DDX18 NLN UGDH ACAD8 STIP1 TGIF1 RCC2 SERPINH1 RUVBL2 NUSAP1 CKS2 BTF3 HAUS1 BCAT1 FGFR1 GSPT2 EIF3I LSM4 KIF22 TERF1 PUS1 HSPA14 HMGB2 WDHD1 WBP11 HNRNPAB ERP29 AK4 CDC7 EBNA1BP2 TTK PDIA4 PDHA1 RCN2 WEE1 DPP3 HSPE1 XRCC5 LSM10 GART NDUFAB1 EIF4EBP1 CDCA8 TCF19 RPL10A LMNB1 TP53 TIMM13 HMGN5 PA2G4 RPP40 BUB1 PABPC1 RAD18 TGIF2 CDK4 CTNNA1 STOML2 EXO1 KPNA2 DARS2 MRPS30 RPS23 MYC CSE1L EEF1E1 RCC1 YAP1 PSMB5 PPP4C MCM7 SLC25A5 CCNB2 GNL3 ALDH7A1 U2AF1 THOC3 POLR2F CRABP2 NUDCD2 CDC34 PSMD14 MID1IP1 NIP7 NCAPH SDHD CDC6 SINHCAF ALDOC NHP2 NOP10 XPO1 BUB3 FDPS MRPS2 SLC16A1 GJA1 POLD1 DTL DHX9 CDKN1C NTHL1 PARP1 NIFK PRMT3 RPS19 TIMM44 WDR77 MRPL16 SMC4 ATP5PF ELOVL6 SQLE PCNA NCAPD2 SNRNP40 SUMO1 CKS1B RPL13 KIF4A PSMA5 BAX EIF4B NEK2 GMNN LSM5 MCM5 HNRNPL CCNF RPL27A DBF4 MCM3 HNRNPA1 G3BP1 MRPS18B DEK UQCRH EIF3L TIMCC TCF7L1 PHC1 GNPDA1 MRPS17 GEMIN6 TCOF1 TIMM8A NOP2 ADH5 NCBP2 MRPS28 HDAC1 HELLS GNA14 CHEK1 SRSF10 KPNA6 CCND1 CDK1 PHF5A NDUFB10 CCNA2 AURKB RNPS1 SEPHS2 EIF2S2 SSB CDCA3 CCNC TRIP13 BANF1 PDPN VRK1 NUP107 ERCC6L DLAT GTSE1 RFC3 DAP3 MYBL2 CDCA5 BLM RPS16 RUVBL1 CHAF1A RPSA POLR3K ADSL JPT1 RPA3 RPL22 MRPL37 GLO1 CCND2 DTYMK KGD4 HADH NT5DC2 CDCA7 MRPL39 ZIC3 ZNF22 ATP5PO FBL PRDX1 SNX5 KIF11 SNRPD1 ECHS1 RACGAP1 IPO9 MCM4 NDC80 CLPP POLE2 RPA2 NDUFA9 NIPSNAP1 RPS12 MRPL13 PRPS1 AMOTL2 FARSA PIPOX LYPLA1 VBP1 PSMA7 PDCD2 MRPL11 SMC2 GEMIN2 MTF2 BIRC5 MRPL4 AURKA ETFA NME2 DNMT1 POP7 CDC20 PSME3 PPM1G EXOSC7 UQCR11 NDUFB7 UBE2G1 HAT1 SS18 MRPL15 TFF2 MSH2 RPS27 MAPK13 CTSC CYCS UTP18 SLC2A1 NME4 NUCLEOLIN

Column: onc2016427x13.xlsx-Stem_cell-like_signatures-Unnamed_14
Caption: Click here for additional data file
Genes (485): SLC38A5 AQP9 HSPB2 ITM2A EVA1A CBLB FBXO30 PRRX1 SRPX ZC3H12B PLPP3 NSG1 SSBP2 IL17RD TIE1 SIAH2 NRCAM ITGB1 SGCB NTRK2 ARMH4 CAV1 GNG11 SERPINF1 CHSY3 UPP1 PEG3 SERPING1 L3HYPDH ADGRL1 FABP5 TGFB1I1 CDH13 FAS POU3F1 PLEKHA4 NT5E SPHK1 SBSPON WIF1 ANKRD1 MALT1 PXN LEP PPP1R14A COL17A1 ELP5 DIPK2A FGFRL1 COL5A1 SH3TC1 CTNNAL1 BAG3 ITGA6 ABI3BP TCOF1 NRP2 POGLUT2 ARC SPRED1 NGF NRP1 PCDHGC3 CXCL14 TMEM178A BACH1 KLHL42 MRGPRF VSNL1 PKD2 SIMC1 PLXNA2 PLCH2 CARD10 HRAS COL23A1 SULF1 SLC1A5 TSKU LGR6 PDLIM7 RELN DOCK10 MGARP MEF2C KCNMB1 FGL2 LBH SCHIP1 STARD8 CLMP FZD8 SEMA3C DST SGIP1 DCUN1D3 LARGE2 ITGA9 CCDC85B TNS4 MXRA7 NDN NBL1 SNAI2 OSR1 MYOCD FMOD POPDC1 STXBP4 CRISPLD1 SRGN MME TCF3 PDPN GJA1 GEM ADGRA2 HDAC4 KANK4 CHST3 GNAI1 VIM PELO DLL1 TP63 PRNP PTPRE TPST1 NETO2 AOPEP DUSP6 ADAMTS2 BCAR1 LAMA1 PRICKLE2 PCDH7 SLC27A3 EPAS1 TNS1 HSPG2 PPP1R16B TRPC1 DMWD ACTG2 GOLIM4 P3H1 SLIT2 RUSC2 EOGT TWIST2 MFNG PALM2AKAP2 PODN CYGB GPSM1 TAMALIN BMP7 CAVIN2 NECTIN3 ZNF219 CSPG4 ICAM1 PPP2R2B TOX SLC6A8 NXN FBLN1 AMOTL1 RFX2 LRRC8C SPARC DKK3 PDLIM4 TBX2 FERMT2 SOBP PKD1 PCDH18 INKA1 STAC2 TMEM255B P3H2 ALDH1L2 GNB4 COL12A1 KRT75 DLK2 SOX11 AKT3 ZNF423 SORBS1 LHFPL6 KRT14 ATP2A2 LIMS2 SCML2 TMEM201 HEG1 EDARADD MBNL1 THBS1 VIT WIPF1 POPDC2 ERF PDGFA FLRT2 PCDH19 TPM2 CCDC3 FBLN7 FLNC RCSD1 TMEM64 PXDC1 RASIP1 BCOR SLIT3 COL4A2 SLC25A4 MATN2 LIMA1 OSBPL6 RND3 VGLL3 FEZ1 GPR3 MYC RAPGEF1 CACNB4 AGPAT4 TAGLN COL18A1 CSDC2 TACC1 CDKN1A TES VCAN TGFBR3 SLC1A3 LTBP4 MAP3K7CL PAMR1 ELOVL4 TMEM121 PHLDA3 POSTN MICAL2 NPTX2 SYDE1 MMP2 ENPP2 HTRA1 ARHGEF25 IL6ST ASPHD2 ETS1 IL24 MSRB3 ENC1 IGFBP3 TUBB6 ARHGAP20 DCHS1 ACVR2A BMAL1 GJC1 UNC45A BMP1 THSD1 ETV5 MAMDC2 PLPP1 CD70 HS3ST3A1 HAS2 MYLK EGR2 FAM216A IL6 GSN PRX PCBP4 LGALS7 NUDT10 PTGS2 CNN1 MTCL2 MEDAG ISM1 CDH3 RECK EEPD1 SKI EXT1 RHOJ NTF3 EID3 NUDT11 FHL1 SH2D5 NRG1 TMEM47 LUZP1 SVEP1 CDC42EP2 COL14A1 UCN2 THY1 WTIP MCAM IL1B PLS3 TRIM29 ARHGAP25 RAB34 DCBLD2 ARK2C MAOB RCN3 IL17B COL9A2 CNP SERPINH1 EGFR AXL NLGN2 GYPC C1QTNF12 STAC ADAMTS1 COL7A1 MPDZ ARHGAP24 NGFR EVC TSHZ3 KLHL21 LRP4 CRLF1 ARHGEF28 PTPRT DPYSL3 LAMC1 SSH1 LIFR ANGPTL2 ACTA2 LAMA3 PSD2 IGFBP6 BCL2L11 RARRES2 ELK3 LRP1 PHLDB1 YAF2 LRRN1 RFLNB EBF3 EPDR1 TIMP3 EFNB1 ITGA1 TM7SF3 QRICH2 BNC1 COL16A1 TINAGL1 FJX1 EPHB1 PCOLCE PARD6G LAG3 MTSS1 HGFAC SLCO3A1 SYNM AEBP1 ECRG4 TMEM204 JAM3 CSRP2 MYH11 SCN4B CPNE8 SHE GPR87 TRIM9 LAMB1 FAM184A LGALS1 KRT5 CALD1 EGR3 ITGB4 NNMT PRDM1 CNRIP1 QKI SLC27A6 MEST JAG1 TSHZ2 VSIR LMOD1 FOXP1 TCF4 ARSI PPP1R3C FHOD3 IRAG1 COL5A2 DUSP7 MIA RASL12 COL4A1 C1QTNF4 ADARB1 CADM1 MYL9 GPC3 SLC12A4 LAMB3 PPP1R18 LCA5 ID4 CALU PGF CD36 EDNRB SNTB2 RARB SLC4A3 SDK2 IRX4 PLA2G7 KCNIP3 AHI1 KLHL29 IGFBP4 SNCA C19orf12 MSX1 PRICKLE1 CLXN SORCS1 IGFBP2 CRYAB FST RBPMS TTYH2 LCAT KCNMA1 PKP1 SEC24D SEMA5A SCARF2 PKNOX2 SLC2A3 PROS1 ACER2 OXTR CHST7 CALML3 CCND2 LRCH2 APOE CLIP3 TSPYL2 FXYD1 DZIP1L ANTXR1 SMTN KRT16 CDH4 TRO HACD1 NNAT ABTB3 TTL GPR176 CPXM1 JAM2 CCN2

Column: onc2016427x13.xlsx-Stem_cell-like_signatures-Unnamed_15
Caption: Click here for additional data file
Genes (426): WFDC2 PLPP2 SUSD4 H2BC21 SULT2B1 DNAJC12 TMEM181 NLRX1 ACY1 BATF PGD MTIF2 GSTO2 PSMB8 NUP210 DHCR24 HERC4 MRPS21 MUC1 ESRP1 RNASEH2B ELL3 TST TNF BCL2L13 DHCR7 SNX10 CHPT1 PEX11G DHX32 SNX14 LTF TLCD4 CPT2 ZFAND2B AP1M2 ARRDC4 CRB3 MYO5C HPN TIA1 PAK1 SDSL TM7SF2 LRBA ANO9 GOLPH3L BAIAP2L1 IFT43 RNF135 SLC39A11 PGAP2 ACAD10 TGM2 SIL1 ANKRA2 MBOAT1 DHX58 PRLR MBOAT2 HLCS RHBDD2 TLR3 TIRAP PI4K2B RALGPS1 ERLIN2 UNC93B1 MB GRTP1 CDH1 CDK19 ALKBH6 ELMO3 KLHL5 HDAC11 PTPRF SDCBP2 SULF2 CHURC1 ABHD11 MYH14 EDEM2 PSME1 TFCP2L1 SPDEF MANSC1 TAF10 FOXA1 SLC5A1 DBNDD2 RFX1 MPI ELF3 LGALS3BP SIDT1 ERBB2 NHERF1 VILL KIF1B ACOT8 CMC1 OXLD1 NIPSNAP3A SERINC3 STAP2 PPM1H PSMD10 ST14 DHRS4 PYROXD2 SEPSECS HCAR2 CCDC125 RHOV EVPL ZSWIM4 ZDHHC12 DCPH1 ZNF524 FAM221A ATP1B1 ABCA3 POMT1 SHTN1 GALE LYPLAL1 NGEF IFNGR2 DTX3L BNIPL CLDN8 AKIP1 RMDN3 PEX13 RBM47 IBTK TMPRSS2 TUFT1 NECTIN4 LARS1 SNRNP35 SORBS2 CXCL17 LIPH SGSM3 ZSCAN20 SCYL3 FAAH TPCN1 TSPAN33 CCT6B SLC28A3 PIGO DMBT1 ERBB3 AP1G2 RREB1 DAPP1 RAB11FIP4 MRPL9 GSTK1 NUDT2 KIAA0319L GLUL CORO2A RWDD3 PODXL ZDHHC24 GET1 MVP DCLRE1C CIB1 TNFAIP2 SLC25A35 GRHL1 ALDH3B2 PLPP6 SLC16A5 FUNDC1 SLC35D2 COBL ZNF750 TK2 MAPK13 ARHGEF16 GOLM1 IVD PTPN6 GATB VRK3 SLC5A6 PNPO SH3BP2 KYNU SQOR TJP3 GLE1 ACOT4 ABHD17C GCA CAMSAP3 MAPK9 REEP6 ADAM10 ZFP3 TMPRSS13 NIPSNAP2 ABHD14B OPLAH ESR1 DECR2 ARPC1A THUMPD3 VTCN1 PXMP2 RER1 RNF130 SNORC SSH3 ISG20 PKN1 ALDH1A3 NUP37 MIF4GD PPFIBP2 STX8 KRT18 LSR TBC1D8 SFXN1 PACSIN3 ORAI1 MTA3 IDE PPL ICA1 NDUFV3 CREB3L4 TDRKH NDUFA7 TOM1L1 FADD ANXA7 ALG8 CCNG1 AKAP10 ARFGEF3 RAD51D ILDR1 NHSL3 SNAP29 ADAT1 DEFB1 PAFAH1B3 STRBP BARX2 PRAG1 CEACAM1 POLB HAGH SORL1 EHHADH GIPC1 THNSL2 BDH1 STARD10 TSG101 RAB11FIP1 DENND2D RORC TMEM9B CD24 TCIRG1 WNK4 COASY CLCN3 RHPN2 C5orf22 SPINT1 GK TMEM135 PGAP3 CD14 TRAPPC6A ACOT13 PRKCZ RAB5B LRRC26 TMC4 CACFD1 CHCHD5 ATP6V1E1 VIPR1 PCBD2 SLC49A3 TMEM54 OS9 NUDT1 DENND11 FBXO6 ARRDC1 IQGAP2 RAB3IP AP3S2 NHLRC3 CBLC PTBP3 SLC10A7 TPD52 MYO5B SYTL4 OSBPL10 RAB25 TMEM139 PPP1R1B CLDN4 SYNGR1 ADD3 STAT5A CGNL1 C1orf210 HOMER2 HTATIP2 CLDN1 WDR31 SIRT5 GABRP CLDN3 UROS SHMT1 CAPG SLC44A4 PLEKHG3 GRB7 IFI35 FGF13 SIGIRR NCOA2 BOLA1 TRAM1 EPB41 TMEM158 ALAD LYPD3 KLF6 FRK P2RX4 CA2 BTC ALDH5A1 SPATA13 SLC46A3 TMEM125 PAOX KLK11 SLC39A9 TRIM68 ATG2A SLC67A1 ANXA4 TFAP2A GATA3 ELAPOR1 TOM1 EXOC5 HID1 MARVELD3 SLC35A3 MTUS1 TMED3 C1orf50 TMEM62 TSPAN17 CGN HDHD3 MBTPS2 CRACR2B TMEM128 RASSF7 PRR13 TLR5 TANGO2 CASZ1 SLC35A1 KRT19 RRM2B ENPP4 MCCC2 BIK PPA2 C11orf71 C11orf52 PDZK1IP1 SNX15 STAT6 NEU1 MLPH NAT1 PARP2 H2AJ ZNF334 GJB2 EPCAM RPL22 HDAC10 DERA RNASEH2A CMAS FAM110A BCL3 GCC2 C1GALT1C1 PXYLP1 CTPS2 MAP3K1 KRT8 SNX8 DLG3 ATP6V0E2 IDO1 TMEM41A SLC37A1 STXBP2 CLDN7 ASB8

Column: onc2016427x13.xlsx-Stem_cell-like_signatures-Unnamed_16
Caption: Click here for additional data file
Genes (58): C10orf90 CSN3 IL4I1 CD14 ACSL1 QPCT RPS6KL1 NOXO1 SLC34A2 GNE LPCAT1 PDZK1IP1 SORBS2 TSPAN33 CYP24A1 CCDC88B KIT GGT5 LALBA CKMT1B RFTN2 RASAL1 CLDN1 SLC28A3 HAPLN3 ANPEP ASIC1 ATP6V1C2 SECTM1 C3 IL15 FOXI1 ITPR2 LBP BBOX1 S100A8 RASGEF1C CTSC HSD17B12 SLC13A2 HIVEP3 ALDH1A3 CSN2 PLB1 ATP6V1B1 GALNT15 CXCR4 MELTF TNFAIP2 XDH C1QTNF1 GJB2 FOLR1 NCALD PIGR ELF5 DAPP1 WFDC3

Column: onc2016427x13.xlsx-Stem_cell-like_signatures-Unnamed_17
Caption: Click here for additional data file
Genes (14): DST HSPB8 SCARF2 PLCH2 CUX1 KIF3C CERS6 ITGA5 TRIM29 KCNIP3 EPDR1 SEMA3F ASPH TBC1D9

Column: onc2016427x13.xlsx-Stem_cell-like_signatures-Unnamed_18; onc2016427x13.xlsx-Metastasis_signatures-Unnamed_4
Caption: Click here for additional data file
Genes (24): IGF2 GPX3 TNFAIP2 LIFR TGM2 RSPH9 BCAS1 C2 SEPTIN4 VWF ANGPTL4 ADAMTS4 STOM BDNF TSPAN1 TESC ADH1A MAL FGB CTSE UPK2 KRT4 STING1 SPRY1

Column: onc2016427x13.xlsx-Stem_cell-like_signatures-Unnamed_19; onc2016427x13.xlsx-Metastasis_signatures-Unnamed_3
Caption: Click here for additional data file
Genes (37): TRIO NES FRYL RASSF4 GDPD3 FADS3 BDH1 THRAP3 RUNX2 GSDME TPM2 TIAM1 ACTA2 HIVEP3 NAV2 PITPNC1 COL9A1 SFRP2 SLC15A2 TKTL1 TTC39C LRP1 SH3KBP1 MRC2 USP2 IGF2BP2 FNBP1 PDE4DIP NIPAL4 CTNND2 RPS9 SH2D5 EPHA4 CCN4 COL11A1 BACH2 TAC1

Column: onc2016427x13.xlsx-Metastasis_signatures-Unnamed_1
Caption: Click here for additional data file
Genes (19): LY6E GSN CSF2RA ARNT2 OLFML2A PLAAT4 MBNL2 ASMTL CEMIP PARD6B MOCOS EFEMP1 MYH10 CXCR4 ABCC3 HLA-DPA1 MATN2 NEDD9 EPHX1

Column: onc2016427x13.xlsx-Metastasis_signatures-Unnamed_2
Caption: Click here for additional data file
Genes (41): PROM1 KIT TP63 PARP2 BCL2 MYCN MUC1 CCNB1 TP53 PLCB4 ERBB3 CLDN4 LGR5 SNAI2 MME CDK1 SKP2 EMP1 PGR CAV2 MYLK CDH3 ERBB2 KRT5 CDH1 AR CCNE1 CD24 CAV1 KRT19 JAG1 NOTCH4 TGFB2 COL1A2 ITGB1 BCL2L1 ESR2 PTEN ITGA6 NOTCH3 GATA3

Column: onc2016427x13.xlsx-EVI1-SOX9_target_sets-Table_S1_Predicted_target_gene_sets_from_Transfac_analyzed_for_their_correlation_with_EVI1_and_SOX9_in_primary_breast_tumors_of_the_TCGA_dataset
Caption: Click here for additional data file
Genes (130): CREB5 PAX2 OTX2 KYNU HS3ST5 NKX2-1 GLIS3 HTR3B SCUBE3 VASN ISL1 HOXC12 PPARGC1A ZFPM2 VAMP1 BCL11B ASB2 RBM47 KLF14 LRRN1 PRG4 ADAMTS3 ENTR1 ADNP BMP10 LRR1 SYNCRIP RASGRF2 ASIC2 MPDU1 SLC37A4 ADPRHL1 CASQ2 ARPC2 SUDS3 ESRRG DMD H3-3A NCBP3 TOR1AIP2 SLITRK2 MYCT1 MBNL2 NDST2 LMO2 NRP1 MSX2 SIX1 PLAG1 PTPRC SLC9A9 HSPB3 RASD1 NHLH2 PTGDR2 TUG1 TOB1 DSG1 MTMR10 TTC29 IL4 CEP20 PDS5A FAM91A1 CIMAP3 RHOG TSHB ZFPM1 SLC25A14 SPINK4 LPAR4 OR13C3 RAI1 CAPNS2 FBH1 SLC7A3 CRAT CTNNA3 ENOX1 CNP MAP4K5 KCNJ13 GLYR1 IKZF2 GAD1 SRPK2 SHISA6 MYL6 UBE2K PTGFR UBXN10 HIPK1 LONRF3 PDE7A ZNF76 RBM39 ABCB7 BICDL1 NRAS EVX1 STON2 RAB11FIP1 CYRIA PKLR AMMECR1L RSKR TMEM47 GCG CHCHD7 RUNX1T1 LRRC8A RSPO2 HOXD10 IL7 PHEX SOX11 FHL3 HOXA1 TENT5A BCL6 CPNE1 DCAF11 NKD1 WDR82 S100A16 KCNMB2 KCNJ16 PROX1 ARK2N NCAM2

Column: onc2016427x13.xlsx-EVI1-SOX9_target_sets-Unnamed_1
Caption: Click here for additional data file
Genes (350): CFL2 ZNF664 RREB1 MPZ FGFR1 BCL11A SFRP1 SPATS2 MAP1B DTX1 HERC4 PICALM GNG11 LHX6 ARID1A ILF2 PANK1 TLCD3B TGIF1 LOXL4 FAM53B TUBB2B DLX1 VASH1 FGD4 ITCH NGFR CSF3 SLC39A9 RADIL TIAM1 HDAC9 LIN28A HYAL2 MEX3D NDST3 TRMT2A HOXB9 TOP1 ZFAND3 ADGRF5 ABCF2 COLEC10 IGF1 CD96 SPAG9 KPNA3 CDKN1A HSPG2 BASP1 ERG DOCK4 STMN1 DMP1 CHL1 TEAD1 NOTCH3 RBMS1 MEIS1 SERINC3 BRPF1 ZMYND8 PRM1 VCL ABLIM3 KRT14 GPR85 HHEX WEE1 DENND2C FGF9 CDK2 TRIB2 PCDH12 NUMBL YWHAQ ZCCHC8 TMEM258 SIRT6 PATL1 VLDLR SLC39A8 FOSL2 NAA38 KIF1B NUFIP2 ATL1 ORAI3 CD151 GFRA1 HOXD3 NAV1 STAT3 PMCH HMGN3 AMER1 CDC27 SUN2 SYTL2 OLIG2 DMD OTUD7B JPT1 SLC6A9 HOXA3 PER2 ELAVL1 FAM13C ADNP CDK8 LRMDA ZNF711 BPTF VWF DDAH2 RASSF2 SDCCAG8 DYRK1A RTL9 PDE7A PDS5B TSSK2 MAPK8IP1 SNAPC3 RAB1A SMARCA5 ADAM15 IGF2BP1 IL17B INHBA SIX1 TCF4 EGFLAM MYL3 CDX1 RRM2 ANK3 MDFI ZNF277 UBE3A TFDP2 TRMT9B KAT6A ZNF362 MEOX1 KLF6 GNAO1 SOX14 B3GALT2 NEUROD2 FGFR3 YEATS2 MAML1 SLC25A40 FOXA1 HMGN1 PTPN4 HOXA2 MITF DPYSL5 ARHGEF19 CYB5D1 NASP TBX6 CYRIA PAQR4 PTPN12 ANKRD11 LAMA1 TMEM88 CBFA2T2 BCL2L1 EPHB6 HOXA10 SRGAP1 BNC2 RANBP1 MARCKS ZNF710 ADCY10 MYH2 CRMP1 FEN1 PAFAH1B2 ADAMTS5 HDX MFAP5 TRAF4 OLIG3 KCNN2 PHF6 WNT1 SOX5 TNNI1 ZNF521 GJC2 PDIK1L PRKCQ PHC1 BCL2L11 SORBS2 PSIP1 NIPAL2 MAOB NDST4 MYCT1 CD68 MBP PRDM8 PBX1 MYCL TPM3 ZNF8 TNPO1 KIF1C FBXO28 CDR2L EHBP1 TMEM132A H3-3B PAX3 SEMA6C FAT4 INCA1 RANBP9 MYLK NR2F6 PAK2 MGAT5B PLXDC2 MN1 ADAMTS6 SLITRK1 VAX1 TSSK3 MPPED2 NDRG2 SLC4A1 ARFGEF1 CNTF CELF3 PCBP4 GTF2E2 JAKMIP2 CNN1 GREB1 S100A1 SEPHS1 RDH10 MYO18A NDST2 FOXP2 CCDC85B G3BP2 EIF4EBP2 FBXO11 PRDM1 HMGB1 BMF TPM4 TLE1 MTSS1 CHN1 MOSPD2 OSBP2 PNRC1 PLEKHA1 P2RX3 HAPLN2 APLN STAG3 EXOC5 OLFM1 TRIM2 PCDH18 TREX1 MAPK3 SMARCD1 PNOC YWHAZ SCD FLI1 NXN AP1S2 POLB GRK5 DBF4 MID1 TUBA1A FBXL20 EDN1 BAMBI CDCA7 PRKCH FGF10 PMEL NUDT3 TIA1 RBM14 ETS1 RBM39 LMO3 ACVR2A PRDX1 NKX2-2 DAB2IP PPP1R16B SLC26A9 MLLT6 CHST8 CALD1 ELOVL6 TBC1D14 RAPH1 EIF3A CLOCK ARF4 ERH KIF20B CLIC4 ZSCAN2 LURAP1L CCDC92 HSD11B1 GPC2 CD40LG TNS2 PCSK2 IGF2R SKIDA1 EIF4E DLG2 MAP4K4 TRPM3 SPECC1 CORO1A PTMA BMP5 SPTBN5 DCX AP5M1 NT5C2 DLC1 KLHL13 TBL1XR1 CNN3 DCLK2 ZNF436 SOX2 ZFAND5
